Source: Rummagene, which extracts columns of genes from supplementary tables. Genes are given as human symbols even where the study used another organism, and not in the table's order.

Genes (6): MEF2D MED12L EDNRB RMND1 NFAT5 MRTFB
Column: MGG3-9-e1744.nxml--Gene
Caption: Interestingly, several genes are targeted by miR‐**3**  Targeted genes by miR‐3606‐5p in breast cancer (BRCA type) according to ONCOMIRMKL2RMND1NFAT5MEF2DEDNRBMED12L

Paper: PMC8404238
